Paper: PMC12501941
Source: Rummagene, which extracts columns of genes from supplementary tables. Genes are given as human symbols even where the study used another organism, and not in the table's order.

Column: pr5c00391_si_005.xlsx-Common_memb_annotated_prot-Unnamed_1
Genes (32): CPPED1 CALD1 SLC20A1 SWAP70 APPL1 AHNAK TMEM65 CAST DBNL PAIP1 MPP7 CAVIN1 ANO10 REPS1 CDC42EP1 CGN SLC4A7 TJP1 RDX LPP SLCO4A1 GPRIN1 FLOT1 CNNM4 PDAP1 COG3 NCS1 AKAP12 DLG5 MAP2 ZDHHC5 MICALL1

Column: pr5c00391_si_006.xlsx-Sheet_1-Unnamed_1
Genes (65): SLC4A7 NAPG GLO1 CALD1 ANO10 UBE2C SCRIB ANPEP DBNL TJP3 ADD1 OCLN GPRIN1 PDAP1 CAST REPS1 RDX CGN SLCO4A1 COG3 ARHGAP21 S100A6 C1orf116 DLG5 PVR SLC4A2 RAB23 AKAP12 HINT1 LCP1 CAVIN1 MPP7 CPPED1 DSC2 CDC42EP1 TJP1 PAK4 MAP2 NEU1 PALM LPP AAMP PAIP1 PLSCR1 AHNAK MICALL1 GAPVD1 GYPC ZDHHC5 PARD3B FLOT1 CLIC5 FASN NCS1 STAMBP SLC20A1 CNNM4 ENO2 PDPN AHNAK2 GAPDH NHSL3 TMEM65 SWAP70 APPL1

Column: pr5c00391_si_007.xlsx-Sheet_1-Gene
Genes (106): CTTN ZDHHC5 CADM1 CCDC124 CLDN11 RDX GPRIN1 MICALL1 CAVIN2 NCAM1 LYN CAST CLDN3 ENO1 CAVIN1 PIGN PDAP1 SLCO4A1 LRP1 TJP2 REPS1 PLEKHA7 ATP6V0A2 STOML2 FLOT1 ADD2 PAIP1 TP53BP2 AHNAK HLA-E BASP1 APPL1 SWAP70 FBLIM1 SNAP23 DBNL MSN MPP7 CLTB PARD3 SLC41A3 L1CAM BAIAP2 FLNB NUMB EHBP1 SLC17A5 EFNB1 SLC30A1 ANO10 FLOT2 AMOT MME EPB41L1 ENAH SPINT1 TTC17 CGN SCEL SLC16A3 EZR LPP SVIL RAB25 MAP2 DAB2 RC3H1 ZNF185 VASP SLC20A1 FHL1 S100A9 CD2AP SDE2 RAB13 TMEM65 ITSN1 LASP1 DSP NCS1 GPRC5A SYVN1 TJP1 CDC42EP1 PLPP2 DLG5 PACSIN2 SLC4A7 CDH1 CPPED1 GAB2 CALD1 PYGL FAS DIAPH3 CNNM4 CYTH2 ABCC3 COG3 MISP ENO3 HLA-A CD9 AKAP12 CDC42EP3 NID2

Column: pr5c00391_si_008.xlsx-selected-Unnamed_2
Genes (13): RDX TMEM65 ANO10 RHOA AK4 ATP6AP1 EGFR ATP5F1C FLOT1 LPP CAST CNNM4 SPTBN1
